Paper: PMC11420742
Gene lists read by software from the paper's tables and supplementary files (Rummagene). Names were converted to human gene symbols, whatever the organism studied; row order is not kept.

Column: heartjnl-2023-323796.nxml-Table_2-Symbol; heartjnl-2023-323796.nxml-Table_3-Symbol
Genes (13): COL11A2, COL1A1, COL1A2, COL2A1, COL3A1, COL4A1, COL4A2, COL4A3, COL4A6, COL5A2, COL5A3, COL6A1, COL7A1
